Gene lists read by software from the paper's tables and supplementary files (Rummagene). Names were converted to human gene symbols, whatever the organism studied; row order is not kept.

Genes (7): CHGA, CRYBB1, CSN1S1, GLIPR2, RSPH10B2, SFTPB, ZC3H7A
Column: 12015_2024_Article_10789.nxml-Table_1-Protein

Paper: PMC11762634
